Paper: PMC11984896
Gene lists read by software from the paper's tables and supplementary files (Rummagene). Names were converted to human gene symbols, whatever the organism studied; row order is not kept.

Column: ADVS-12-2411679-s001.docx-7-Exposure
Genes (21): ARNT, MAPK3, ENO3, CAMK2B, MTOR, MAP2K2, SLC2A4, AKT1, MAP2K1, LTBR, HK2, PFKL, PIK3CD, HKDC1, IFNGR2, PRKCA, RPS6KB1, INSR, VHL, NFKB1, PDK1
